Source: Rummagene, which extracts columns of genes from supplementary tables. Genes are given as human symbols even where the study used another organism, and not in the table's order.

Genes (6): ERMAP, MCAT, MGAM, MTR, STS, TFF2
Column: peerj-07-6817-s001.xlsx-Total_de_amostras-State
Caption: Raw data used to prepare Figs. 1–4 and Table 1The record of each strain including serotyping, geographic localization, year of sampling and vaccination history of several farms before outbreaks of GD are described  Click here for additional data file

Paper: PMC6535215
